Paper: PMC11761093
Gene lists read by software from the paper's tables and supplementary files (Rummagene). Names were converted to human gene symbols, whatever the organism studied; row order is not kept.

Column: pone.0314210.s006.xlsx-Table_S1-Station
Genes (9): C12orf57, C9, C6, SUPT20H, C4A, C7, PLAC8, C2, C3
